Paper: PMC8924457
Source: Rummagene, which extracts columns of genes from supplementary tables. Genes are given as human symbols even where the study used another organism, and not in the table's order.

Column: fnins-16-837452.nxml--Location
Caption: As shown **Table 2**  Comparison of DTI metrics of AD and RD in NAWM tracts between MS patients and controls using two-tailed Student’s t-testSCRSLFACRBCCCINECGCCPTRSCCTAP
Genes (7): ACR, GUCY2C, KITLG, PDXP, PTCHD3, QPCT, SERPINB3
